Paper: PMC10725753
Gene lists read by software from the paper's tables and supplementary files (Rummagene). Names were converted to human gene symbols, whatever the organism studied; row order is not kept.

Column: ijn-18-7605.nxml--Target
Caption: been approved by FDA, and more than 20 siRNA therapeutics have entered clinical trials48 (**Table 1**)  siRNA-Based Cancer Therapeutics in Clinical and Preclinical TrialsPLK1MYCCBLBGSTPKRAS G12DPKN3E3 ubiquitinHIF-2αBCL2HSP90Bcl2L12LMP2, LMP7, MECL1Bcl-2eIF5AK50R plasmid eIF5ASTAT3ARKSP, VEGFRRM2EphA2
Genes (9): BCL2, PKN3, RRM2, PLK1, MYC, GSTP1, AR, CBLB, STAT3
